Paper: PMC9729239
Gene lists read by software from the paper's tables and supplementary files (Rummagene). Names were converted to human gene symbols, whatever the organism studied; row order is not kept.

Column: 41467_2022_35196_MOESM7_ESM.xlsx-Figure4bde-Top_Med_ID
Genes (992): RETSAT IQCN MAP3K11 AGAP3 GPATCH2 FARP2 DCP2 HOXC5 PAX8 DAGLA IREB2 SMAD5 OS9 CALHM6 TUFM DAGLB PTCH1 GGCX KCNJ11 NCOA7 CLDN12 VPS53 ZNF662 BBS1 AK6 NT5C2 ZNF76 SRR GOLGB1 LYN SIK2 CHRAC1 FMN1 IRGM SLC35D1 FREY1 COX6B1 TRIM27 SIRT1 CBX1 SIK3 ITIH4 BRF1 ZNF436 MIF4GD GCAT LTO1 TMT1B SOX7 ASAP3 ATG7 C1QTNF4 DGAT2 RMC1 MOSPD3 DLK1 IFFO1 RFC1 C5 C4A LNX1 PLEKHM2 CLIP4 PHIP TXNDC11 NUBP1 SPTBN1 LGR4 PTPN13 FAM53B JMY ETFB CTSH LSP1 ATP5MC2 LRRC32 NUDT1 CDKN1B MTOR TMED7 JRK PTTG1IP SFMBT1 DUSP5 LYST BMAL1 C20orf204 ZNF335 PSMD4 FKBP1B TUBD1 MRPL43 PPP1R12A DCAKD BNIP1 ZNF281 PARP10 MLH3 CTSK BMP6 ADCY4 PLS1 LTBP3 C10orf88 IGHMBP2 C8orf58 DCBLD1 NMT1 CTBP1 PXDN CDH1 NUP85 RRAS2 SQSTM1 ERAL1 EML4 SMPDL3B ADAMTS17 GPBAR1 FAM167A EGF STX4 MTHFD1 TNFRSF21 DENND6A CCNL1 MAF MAP2K5 CCR4 ANXA2R PIGV SACK1A EXOSC9 GID8 UGT8 TRPS1 HBZ PIF1 MSRA PRMT6 TIA1 HINFP RMDN1 ABO CDC42SE2 TMEM176A CDK6 ITM2C JMJD4 LAMC1 IQGAP2 KHK HAUS8 COX14 CFH KLF13 ZNF575 DPY19L1 PLEKHA3 KLHL42 INTS5 CD163L1 CYB561D1 SLC41A3 SENP7 CYB5A SPATA2L SPPL3 PCIF1 GNA12 GNGT2 METRN ULK4 KIN VCF1 CEP63 ESR1 RREB1 RAD51B KCNH2 PSMC5 USP35 WDR3 PCNX4 SLC25A15 POR MPL ARRB2 RUVBL1 RPS6KL1 ZNF19 DDX17 BCL7A SETD9 PTGR3 DSTYK HIKESHI ZFP91 IVD TBKBP1 FAM114A1 GNMT MTMR3 ACTR5 M6PR GEN1 ZBTB47 ERGIC2 REST CDA ATP6V0B UBL7 ANKRD31 MAST4 HLA-DRB5 STXBP2 RASIP1 FAIM SPAG7 SDC1 GNG7 SYNGR1 ZNF236 SFRP1 MAPK9 FES DAG1 BRD3OS COG5 RIBC2 MYO1B CEL TLE4 HSD17B1 STK35 FAM234A PPP1R16A EFEMP2 RAB11FIP3 RYBP MBP PRDX5 GALK1 FZD2 MEIS1 ATXN7L2 ZNF668 PFDN1 ZBTB25 CC2D2A UNC119B UBASH3B PKN3 DGKQ AP3B2 PPIF KLHL18 MAPKAP1 CD81 KRT18 ATPAF2 NCLN LMCD1 PSMC3 POLG TNNT3 ZGPAT MYO9A ARHGAP25 RFPL2 RGP1 GPR180 CD209 EIF2B2 SMC6 HEXIM2 BRSK1 CENPW EVI2A SLC3A1 DNAJA3 LRRC45 TXNDC15 GPR137B SRP14 SOCS1 SHC1 GINS2 PGAP3 CERS4 SLC12A4 GTF2A1 ASPSCR1 STBD1 ZNF470 CROCC UBE2E2 ASAP1 SATB1 CCDC126 ZNF710 CUEDC2 TNFRSF14 CNKSR3 NRBP1 NEGR1 GGT7 DDT PPARGC1A IQGAP1 TCF19 RIC8B EIF4E GPRC5C TAGLN APIP PLPP1 ISG15 ZFP1 BOK ICAM5 HOMER2 SPG7 UBE2W PIERCE2 XCR1 POLR2J PIGC NCKAP1 SOX15 IL18R1 TLCD5 TUT7 TRAM1 PDE8A MLST8 P2RY13 SLPI DEXI BORCS7 COL6A3 GPSM1 FZD6 CLEC4G L3MBTL2 SF3B1 PIK3C2A ZNF678 GNAS RALB USP53 PEBP1 USP33 PM20D1 UQCC1 SSU72 PHF13 FAM114A2 FGFR2 IPPK SLC60A2 RSL24D1 ZNG1A AK9 EPB41L5 IGF2 SECISBP2L DMWD SLC13A4 HIPK2 SLC2A1 MAPRE1 HOXA9 SRA1 NFATC1 GTF2E2 ARRDC5 ATP6V1E2 KPNA4 ARPC3 SLC19A1 RAD51C COLQ MPHOSPH6 ZNF485 PLEC TMEM97 TRAT1 BTBD6 PTPA ELOVL4 UBQLN4 CCDC127 B3GNT4 TRIM59 SNUPN NOSIP AHI1 GSDMB GRK4 MARK2 PELO TSNARE1 MAP3K10 SMIM29 KLF9 H1-0 EEF1AKMT2 EBPL ARFGAP3 FTSJ3 CAPN5 FLACC1 ETV5 KCNA3 UTP11 JMJD7 UQCR10 TP53I11 HMGB1 BTBD7 SIGLEC14 EIF5A2 OBSCN MEGF9 PMP22 NDFIP1 ITGAL AKIP1 ENDOG EIF2AK2 HIC1 NSF LRP3 ADH5 FDFT1 CD101 ETF1 SLC12A3 ADM VPS13C CDC42BPB TMEM79 TIRAP DOK7 TENT5C FAM53A ARHGAP19 ELL ACTN1 HMGN1 FCRL3 C9orf43 NAP1L4 SLC6A20 SYK CYP51A1 RRAS ZNF354C SNRPC FPR3 LNPEP CUEDC1 BLTP3A PHLDA2 PIK3CA PGAP6 SUFU ELOA ATP5IF1 MTX2 C12orf60 SHMT1 RPS11 FBRSL1 SBNO1 RHD NDUFA2 DHRS4 NOP56 CNR2 TPRA1 IFNAR2 SVIL AFF3 ZYG11B UBE2G1 PALM JAK2 RFX8 LIMA1 CDC14A NDRG2 DMPK MMAB NDST1 ADAR NAXD SOX6 AKAP10 GATAD2A LOXL4 ICA1L PABPC4 RUNX3 B4GALT1 STMN3 GOPC SEPTIN2 SSBP4 SNAP29 CADM1 CPEB4 IFNGR2 RERE OIP5 TPM1 GATM RNF145 SAV1 DLG5 GORAB CRELD2 RCN1 TNFRSF9 CALCOCO2 GNL3 MAST3 ACTG1 SRD5A3 DAB2 KIF2A HIVEP3 ASGR2 VASP ABCB9 UEVLD UBAC2 ANKDD1B METTL26 FAM177B WDR25 RRP7A CARD11 PPIL3 PLA2G4B FCGR2B PAFAH2 NUCKS1 ENO1 ENO4 NTN5 LACTB GID4 HLA-DQB1 MAFF SERPINF2 TMED5 HMGCR LBH CCNF SPSB1 HERC1 PTPRJ BAK1 CMPK1 MEF2C PLTP MRPS31 EVI2B KIZ ETV7 TRPM4 NOP58 NDUFAF7 SP1 NAT14 UBA7 TRIT1 PKP4 TNPO3 ZNF132 BRI3 FGD2 BRD3 CUBN LMNTD2 ZC3H3 HAUS6 ZBTB38 NME3 CEP295NL LYNX1 TMEM81 TONSL PARVB ANK1 BTN3A2 RBPMS2 ARMC2 PIK3R1 RGS14 NEIL2 GALNT10 IL7R OPRL1 PHLPP2 OSGIN1 BLK PLOD3 RHOT1 FGD4 ARMH3 HPN MYL9 FRMD4B BEND3 CDKN1A PDIA5 CNIH4 HERC4 ABRACL PHGDH ZCCHC8 SECTM1 STX3 OCIAD1 SNF8 TP53INP1 NFU1 IRF6 CCDC9B ULK3 VKORC1L1 FUT8 HM13 HORMAD1 SPATC1L ZNF319 CHLSN SIVA1 GPR84 RTN4 OASL BTD CCNT2 PPARG SSH1 NUDT2 TNPO1 MAP3K8 DNAH11 AGAP1 SYNE2 ZNF34 TRIP6 MPND NUP205 UBXN2A THBS2 CCDC134 RGS17 BMPR1A SLC5A11 NPIPA1 SERPINI1 ZKSCAN3 PCYT1A STARD10 KCNE1 TRAK1 JAZF1 PRXL2B WFS1 NINJ2 PYGB MUS81 CLCN3 SMIM19 SERPING1 DHODH SLC35G5 PNPO NLRC5 DENND3 SNRNP27 FLI1 MRPL28 APOLD1 RPS6KA2 ZFAT LRCH1 SCAP THBS3 MARCO SGIP1 SLC4A11 CALCRL TCEA3 DDX56 CBX7 PELI3 TMEM263 EOGT WASL IQCB1 GCSAML BCL2L1 BLOC1S2 SLC29A3 PDCD6IP SANBR SMARCD2 EMILIN2 LRRFIP2 RCCD1 C12orf43 TSPAN3 ITCH LILRA5 TOP3A SUN2 WDR81 FAR2 RPP14 SH3PXD2A DIXDC1 LMAN2 SLC22A1 DEF6 KMT5A SNN TSSK6 HEATR6 IPO8 MED1 RRAGA UBE2Z CYP27A1 TNFAIP8 SND1 COL10A1 SGCB GON7 ITGA1 THUMPD1 TMEM45A SLC39A1 VPS11 RPIA CSK DPM3 MAP7D1 COX16 UBE3B SHMT2 MC1R PLEKHA1 TRAP1 KCNK7 MUC4 ATP11B SH3YL1 PDHB C1GALT1 SEC16A LPCAT2 HSD17B13 GFM2 SEC14L1 ACTR2 FADS2 TGM1 ALMS1 DIPK1A COQ8A MED19 NRBF2 RNASEH2C BAX SLC22A5 CCR3 CRK GOLGA5 FAM149B1 CASP8 DYM CBLB USP36 SOAT1 RPP25L ARVCF CHD6 ETV6 LYZ TMED4 CFAP68 TYMP GPR146 JMJD1C CTU2 PSRC1 SULT1A2 AAGAB LARP1B NIP7 PANX1 MAFK SLC2A4RG ARID5B ID2 UBE4B COPB1 ARHGAP45 SNCA PMF1 VAMP5 PRXL2A RANBP17 SELENOO FCER1G PCTP ADAT1 PROCR SARAF HES4 PABPC1L SREBF1 ACVR2B RHCE ZNF503 RRBP1 AFF4 FBXO46 DNM1L CTNNB1 ALAS1 SLC35G2 SAAL1 WDR55 MORN3 ZNF875 TM2D2 GRINA SGF29 FHIP2A ARID2 DHX36 BACH2 KLHL17 FAM234B LMF1 CTSD PNKD PRKAR1B TSHZ3 BCKDHA CDCA2 EOMES FHIP1A RASGRF2 RPRD2 TIMM22 CDT1 C11orf21 NXN PARK7 PIAS2 DNMT3B PEF1 ABCB4 CCT6A CLEC18A N4BP2L2 REV1 ST3GAL6 FGFR1 QTGAL KLHDC4 PROSER2 MBD5 IPO9 TMEM176B CXCR5 NPM2 CERS5 FN3K MITF ANXA11 ADK NCOA2 SENP2 MPV17L2 RPL13 PPP2R3A YTHDF2 WNK1 ST3GAL3 ANKLE2 TESC HNRNPUL1 CEP85L SERPINC1 TMC4 PAFAH1B2 AP1S1 BCL7B TAL1 RSAD1 EIF3K EDN3 KNOP1 PXK AS3MT BICC1 AMZ2 CLUH KCNG2 MLF1 NARS2 CEP68 NDRG4 MS4A6A CIB1 ZNF391 LOX UBE3C MYC MEPCE KRTCAP3 MS4A4A ZNF664 EVI5 TASOR GIMAP4 USP40 AGPAT5 SCAMP2 ROCK2 NFE2L3 TMEM273 SELENON EEF1AKMT1 CXXC5 TRIM32 SNX6 RALGPS1 WARS2 DCAF4 FCRLB ITGB5 ATP5MC1 ALG10 PPL ST7L GOSR2 CD9 PLCL2 CUL3 USP38 HAVCR1 GBGT1 KCNK17 AXIN2 EHD4 SPTB LGALS8 LTBP4 PPP2R2D ELP5 PRELID1 LIPA PEX14 HLA-DQA2 UGGT2 EXD2 CCDC124 ARHGDIB GSTM2 CENPX WDR75 ITPKA CD164 GSTM1 AP3S2 CCDC117 DCAF8 ECHDC3 ZBTB7B TSLIG2 MAD1L1 PSPH

Column: 41467_2022_35196_MOESM7_ESM.xlsx-Figure4c-Med_ID
Genes (2465): HAT1 HEXIM2 MPHOSPH9 EAF2 DGKQ TIMM10 XKR9 NIP7 ANKFY1 CCDC127 CTU2 RABL2A NDUFB3 GIGYF1 MS4A3 TSSK6 SULT1A2 TWF2 CLUH SLC4A1 TMEM107 CCDC12 PURA C1orf159 TRIT1 RCN1 KCNJ15 UBE3C ARHGAP33 ZFP1 BCKDHB DNM2 IFNAR2-IL10RB TNFSF12 FBXL16 NUSAP1 LY6G5B CCDC17 TSPAN31 QTRT1 CD79B ATF1 NEURL2 FDPS ZNF512B APBB3 UBQLN4 TSHZ1 TSPAN32 ACTN3 SLC30A4 SRPK2 ROM1 ATP13A2 TOMM22 USP19 SLC45A3 TRAF1 MUS81 HINFP FAM219B ORMDL3 THUMPD1 SMCR8 AS3MT H2AC6 ICAM2 KMT5A ASXL1 GRB2 FLACC1 HMGN1 RHOT2 RSL24D1 PTPRF PEF1 RPL13 CD101 SHF SHMT1 PINLYP CCDC97 B3GNT8 ATP5MC1 BTN3A2 SAMD10 DLAT IRGQ CHCHD10 MBD5 MTMR9 N4BP2L2 TECPR1 SIPA1 ETV6 DNM1L ATP1B2 PTPMT1 LTBP2 PLCH2 RUNDC3A PPIL3 XPO7 SIK3 BMP2K KANSL2 SLC4A11 NHERF4 TFR2 CYB5A KLHL5 MORN3 TNPO1 WDR97 NEGR1 PHKG1 MS4A4A TXNDC15 ZBED4 DVL2 HES7 NPIPB6 KAT2A SIDT2 LMAN2 KIF2A PRR15L NAP1L4 RBP7 SOX7 PLOD3 ZNF385A ZNF575 CBLB USP35 ATF6B PRKAR1B QRICH1 FARP2 SSU72 EEFSEC ARHGAP45 ARPC3 C9orf43 NAXD ZNF678 APOBEC3H CEL VPS11 P2RY14 ZNF527 ATRAID PGAP6 LGALS8 CYRIB ZSCAN2 USP33 SLC5A11 LSM4 RNF167 UTP25 FAR2 PIAS2 IRF1 DIXDC1 CERS5 SPATC1L SPACDR DENND3 MPHOSPH6 DALRD3 EBPL SNCA UQCR10 TAPBP UBE3B ANPEP ADAMTS17 ARHGAP19 PACSIN2 LAIR1 RRAS HBEGF PKP4 MRPL28 ZNF292 SLC25A29 IL27 CRELD1 PIF1 MTFR1L RNFT1 CKB WFS1 PPCDC GPS2 HBG2 UBXN6 METAP1D NIN BLOC1S6 ZNF446 KRTCAP3 PPP2R1B KIN RPAP1 PPIP5K2 PPP1R16B SDC1 COQ10B PLA2G6 PRXL2B CBLIF SYT11 UBTF SERPINH1 LNPEP EGF ZNF324B LTB4R2 LPCAT2 RBM22 CDH1 LILRA5 STXBP2 ANKLE2 BTBD6 PPOX IL10RB HOXA9 SPCS1 PSEN1 SLC22A1 RILP HMGCL CFH HSBP1L1 PHKG2 CDIP1 NOP14 BCDIN3D ATP5MC2 POLG APOLD1 PTPN4 DPYSL4 PPL DMPK ETV7 FGFR2 TPM1 SMIM34 ZNG1A TSHZ3 SH3YL1 SETD9 OCLN EIF4E FES SEPHS2 METTL26 IRGM SF3A3 CBX5 DNAH10 C12orf43 H1-4 MEF2D PIGU DPP9 CD163 ZDHHC24 B3GALNT2 SPECC1 UBE2G2 KCTD10 PPIF DAGLA STK25 KRTCAP2 AP5B1 OMG LTBR EIF4EBP3 SEMA4G PPM1G PAQR9 HBQ1 WASL RHBDL1 RGL4 ITCH SKOR1 STAG1 ZNF236 RPS13 ZNF624 BEGAIN PRMT2IP TMEM50A KCNK7 PLEKHG5 MAT2A SLC26A1 MSRA HMBS SERPINI1 ARMC7 MAPKBP1 PLLP SETD2 WDR81 ACTN4 CIB1 CYB561D1 KLF13 CORO1C FREY1 FSCN2 GRK6 SUMO2 GDPD5 IFFO1 COL6A3 FN3KRP ASB6 DAP3 TESC CDRT4 RBPMS MCC FCGR3B TMED10 TNFRSF1A PCTP LOX GOLGA4 DAB2 ITSN1 EFNA3 NMT1 ACSF2 RASSF3 INAFM2 ADAP1 KYAT1 LYPLA2 PEX6 HGH1 ZNF485 SLC15A2 TRAT1 TARDBP MIDN XPO6 RBM39 HLA-DQA1 SIK2 LYST SMC1B HM13 IVD BRSK1 ZNF71 BORCS8 BSN KLHL42 ERLIN1 TMCC2 SFXN2 CYP17A1 TERF2 PLEKHM1 JAZF1 COA7 NPIPA1 ARRDC5 CLEC4G MMP9 IQCN GNG7 CDK2AP1 SLC35G5 UBE2C VPS35L ISCU SLK MIEF2 UTP11 RREB1 APOBR HMGB1 DHDDS BTBD7 OVCH1 ZNF347 TRMT112 ST7L H3-3B TMEM221 CNTRL SH3BGRL3 HSPA4 RBM6 NCAPD2 FEZ2 LZTS3 MON1A ZFP57 LIPT1 BRI3 CCNE2 MESP1 TRIM32 PELO NKTR ZCCHC8 CEBPZ UBAC2 ABCB9 NEK9 TMEM156 WBP11 NEIL2 CD40 APIP TNFRSF21 PPARGC1A SLC5A6 CDK4 STARD3 IRF3 H1-0 PXDN CNR2 MFSD8 NFATC3 SLC6A20 MPL TUT1 CTDNEP1 TIMCC ZGPAT EXOSC5 PHLPP2 STAB1 STX4 DCTN2 GPN3 C1GALT1 ZNF142 S1PR1 RGS3 ZNF513 CSNK1E CCDC88A RAD9B NLRP6 ALG9 TRAPPC2L CCDC125 DEF6 CDK7 PCYOX1 SETD1A TMEM273 ARFGAP3 WDR19 GTF2E2 FADS2 ASPSCR1 CPNE7 BRD3OS DCAF4 NUCKS1 HBZ ARPIN MITF CHRNB2 COLQ ELOVL5 RAB14 FLT3LG REV3L ULK2 PEBP1 SLC4A2 MAP3K13 SLC39A13 ARHGAP25 MAP3K10 PIGS RIT1 ZNF251 STN1 ZNF287 STAG3 SANBR SUGP1 GBA1 ATP5F1C SH3GLB2 CYTH2 EEF1AKMT2 GPER1 GOLGB1 RGS14 CDC14A ZNF319 ULK4 TAS2R60 DPAGT1 OGFOD2 SPPL3 CFL1 ELP6 TYMP CNIH4 RIN1 SLC35G2 SREBF1 PUM2 LUC7L CEP192 DYM SREBF2 PDCD6IP SOCS1 MANBA DNPH1 PACSIN1 ZNF585A INPP5B SLC45A1 FAM114A2 TRIM59 NDUFA13 ITGB5 MSTO1 ZNF101 DHRS4 ADIRF MMRN2 ASB16 LYPD2 SH2B3 SOX6 PPP2R5D CEP70 BTD RPP25L NDUFAF1 CPEB4 B9D2 C2CD2L ZBTB47 RNF5 PIK3CA TRIM40 IPO11 RALGPS2 DCXR IDUA TNPO3 EXOSC10 ZNF664 NDST1 NPEPPS USP53 IL18R1 GPR137B NSF YWHAB VPS53 ITM2C TPM2 GPR146 CABP1 UBA7 ADA XRCC3 C1orf122 PTCH1 CIAO3 FHL3 NUP85 WDR3 RHD PLTP TNNI2 FCGR3A DIPK1A UFSP1 INHBB SATB1 ERP27 SLC2A1 ALAS1 DRC4 ABO TRPM4 PARK7 GFOD2 PHGDH ZNF83 PLEKHA3 SENP2 EIF5 CHST14 BCKDK ARMH3 FAM170B CBX3 COQ8A CNPY3 GOPC HLA-DQB1 CALCOCO2 NBEAL2 PLD3 STRADA FNBP4 CTSA SLC41A1 ACTG1 BNIP1 SNUPN STMN1 ZNF875 SHKBP1 KRT1 PTPN23 ZNF300 ACSM3 PRRT3 CLEC18A TSLIG2 MXD1 CIMAP1B WNT6 CDC42SE2 DPM3 ATP1A4 HMOX2 ZBTB7B ATG12 B3GNT7 TLR10 MTMR4 C20orf203 PSTK DDX17 SCRN2 SERPINF2 BCKDHA TMEM176B JAGN1 PCNX4 HCK CSK MIF4GD TGOLN2 MASP2 TMX2 SLC50A1 DNAJC8 TLCD5 CTSD ARHGAP27 APMAP ASGR2 ASCL2 ZBTB34 FBXO46 NFE2L1 NCK1 HYI EIF5A2 GFM1 CARS1 RRP7A MZF1 C1QTNF4 STIL SP2 LETM2 ZNF668 CISD2 ULK1 RBBP5 CCAR2 MLX SPAG8 MYH7B TMTC1 HPD MTMR3 PNPO AKT2 CFAP68 E2F2 GPN1 KCNA3 CUEDC2 TRIM26 RAB40C CAD IKZF3 GDF9 TUFM TMEM263 EIF2B4 JMJD1C ZNF19 SS18L2 MMAB IGSF8 KIF9 SLC35A4 IL7R MARS1 CYP27A1 PRKCZ ARF1 SLC35F6 STBD1 PRSS51 C8orf82 CPLANE2 DRG2 GJC2 LZTS2 CAPN12 ZNF132 SSH1 DYNC1I2 ATF7IP TMEM9B NFE2L2 HNRNPR VIL1 DCBLD1 TM2D2 SLC25A12 TRPS1 BCL7A IFNAR2 PSMC5 NPM2 ELP5 ABTB1 ZNF70 FURIN LRRC8A SLC7A10 DDX56 MAPKAP1 ITGA1 PPP1R11 RANBP17 TRAPPC3 GOLGA5 RC3H1 GFM2 DDOST CCDC24 CCNT1 GNL3 TRAF4 BET1L UEVLD RFC1 INO80 PLIN3 ID2 TMUB2 C3orf62 ARHGEF19 RGP1 BCL7B GGPS1 GNMT CD69 PITPNM2 HAVCR1 ARRB2 GPRC5C TNFRSF14 ZNF525 CCR3 KPNA4 GPR180 RETSAT FPR3 SPAG5 SH2B1 MTF1 EEF1AKMT1 SLC29A3 ACVR2A ARRDC2 TTLL4 IL11RA DCST2 FAM86B1 PPP2R3A DHODH C11orf21 PRSS53 GEN1 FOXO1 FRAT1 IGF2 RTF1 BLTP3A SOX15 SAG SEMA7A NFE2L3 MRPS16 HBM RRP12 PROCR ADCY4 CXCR2 CEP250 TLR5 UBL7 TOMM70 KCNJ11 CXCR6 MSL2 C2orf42 ZFTRAF1 FAM114A1 PDZK1IP1 HERC4 RUNX3 SMTNL1 LARS2 ADAM15 MLH3 ABHD12 RMDN1 HHEX BIN3 PLAGL2 ANP32E PXK FBLN1 CD63 ANXA9 C22orf23 PSMC3IP CPNE1 SELPLG CTC1 LRFN4 USP3 DISP2 ISG15 MAP4K1 LYN LBH SLC22A4 INF2 AVIL ZC2HC1A EPB41L5 GDF15 SPATA18 STMN3 PGAP3 BORCS7 SLC35F5 ZBTB48 MYL9 FNDC11 EDN3 B3GALT6 PHF13 SULT2B1 ZNF582 NAT14 NTN5 CSNK1G1 ZNF577 ZNF28 EFNA1 RRBP1 GH1 SLC30A7 WDR12 GTF2H3 CCDC117 ELL VGLL4 SLC2A3 LCAT TP53I11 MGA SEMA4A TARBP2 NOL9 ZCCHC24 HYKK MRM2 ORAI2 EXOSC9 KDF1 MAP3K12 DECR2 SLC17A3 BAD GTPBP10 PRKAG3 PLCB3 NME4 ATP6V0B HNF1A YIPF2 SLC49A3 MRPS31 APOA2 CHMP2A C8orf58 SMIM29 RHOC ZNF837 MIF KRT8 CBY1 AFF1 EIF3K AHRR TRIM31 DUSP11 CDK10 FANCE MPV17L2 MAST2 DCUN1D4 KLHDC3 USP4 RERE OCIAD2 ANXA11 CTNNB1 ADCY3 BICD1 ETF1 EIF3CL LIMD2 TPRA1 RSAD1 UPK3A TCEA3 KNOP1 HOXB3 NDUFS2 TXNDC11 PPP2R2D CDC20 TMEM80 CLEC18C NUPR1 NOL8 BAX HOXC5 CCDC126 TRAP1 STIP1 RAD51C INTS5 EVI5 NUDT2 RFX8 TARS2 ADH5 DCP2 CHRAC1 TMED4 SPTBN1 CRELD2 TNFRSF9 LRRFIP1 CDT1 SPAG7 VKORC1L1 UQCC3 PLK4 CXXC5 IFT88 WDR82 SENP7 CRAT PNKD BMAL1 TESK1 HHIPL2 GFI1 ZNF135 PRR13 NRIP3 FGD2 ZNF584 ATP5MK MEA1 CRTC3 BMPR2 TSR1 ZNF470 APOBEC3C PATL1 GSTM2 ZNF713 YY1AP1 RBBP6 UBE2G1 GIN1 AAMP TRAK2 IGFLR1 RAB1A ZYG11B BAP1 YARS2 FBXW2 TUBD1 TEFM IGFALS COPZ1 MEPCE FZD6 PIGQ SLC60A2 RHCE EXTL2 SLC3A1 ARMC2 NRBF2 RNASEH1 ITIH4 ACTR2 AXIN2 SFRP1 TASOR IPO8 FHIP2A HSD17B13 KPNA2 PALM LRRC37B TMC4 SNRPC DIP2B TRMT61A BEND3 MYO15A HAGHL SRD5A3 PPP1R35 SERPING1 SGIP1 AP3B2 NPM3 STK36 MOSPD3 MTCH2 MLST8 HBP1 SUFU PELI3 ACTR5 FKBP5 DPP3 MARK3 BDH2 C4B ZFYVE19 SBNO1 SMC4 ZNF710 CDK6 SPATA2L VAMP5 ATP6V1E2 HLA-DRB5 CTSK FBXL20 IL20RB MTERF2 IREB2 ABCB4 IL17RE SLAMF9 MBP NCKAP1 TCF7L1 UTP6 GPSM1 PAFAH2 ZCWPW1 RIMKLB ATP5IF1 NFATC1 IFITM3 HIKESHI EPHB4 RABGGTA SPTB CCNT2 HSD3B7 LAMB3 MCRIP1 PSD APOBEC3D TNFRSF12A INHBE NT5C2 PLEC IQGAP2 HLA-DQA2 HP HELZ2 MYO9A KLHDC4 LOXL4 MAD1L1 COASY BBS7 DUSP5 DOK7 ZBTB25 RAPSN SPATA33 PHIP AGAP3 FHIP1A BCS1L PLA2G4B SAV1 HORMAD1 KCNE1 UGGT2 CROCC GBGT1 BMP6 FAM149B1 MVB12A UBXN1 BLOC1S2 DNAJA3 GRK4 NBPF3 TNFRSF13C HOXB2 NT5DC1 KIZ H2BC5 TRIM36 LRP1 GLYCTK PSMA4 YJEFN3 PADI2 ALPK3 PEX14 LMF2 VPS29 HMG20A TRPC4AP HSPA1A C4A PPP1R16A BANF1 METRNL FKBPL OGDH LRRC45 TMED6 CTSH H4C8 NSG2 ZNF436 JMY DUOX1 ARHGAP9 RASSF7 DLK1 MMEL1 NUCLEOLIN SECISBP2L ENO4 CD209 RASGRF2 TSHR CDKN1B NCR3LG1 PIK3R1 MMACHC DAGLB NICN1 SUN2 SLC35A1 EME2 PPP1R1B GNA12 FAM177B MICALL1 STAC3 RAPH1 PDIK1L DYNLL1 C5 MEF2C SLC22A5 RHOT1 KLHL18 HOMER2 RIBC2 CUL3 SLC12A4 KIF11 PTPRJ HARS2 PML MARCO CUBN JPT1 GORAB AMT IFT172 LIN37 PRDX6 PTGR3 ROCK2 CTSZ DELE1 SLC19A1 TRIP4 RHPN2 PHLDA2 NMB NCOA2 MTOR TLE4 TPRKB PNMT TRIP6 ADSS1 TWNK ACSS2 ATAD2B MAP1LC3A SIX5 CRIP2 QPCTL UBASH3B GDPGP1 RALGPS1 FAM222B PSMD5 NDRG4 ASL NAA40 PPM1J DNAH11 KMT5C NLRC5 DYNLT5 TAOK3 GPATCH1 LY6E ZDHHC18 IL7 EDEM2 AMZ2 STK38 CCDC32 TMEM129 CWF19L1 AGPAT5 RAD51 LZTFL1 THOC6 SPACA9 ZFP28 OCIAD1 APH1A SNTB2 USP40 CARF FBRSL1 PIAS4 PPP6C DBP OBSCN GPBAR1 DHX38 TYRO3 BLM AHNAK FAM53A CNOT3 DDAH2 EXOC3 RUVBL1 RGS17 PSMD4 RYBP PM20D1 JMJD7-PLA2G4B SZRD1 NINJ2 ESR1 WDR55 FAM24B ADK TMT1B ELOVL1 AFF4 SEC16A SCGB1C1 IQCB1 TMEM91 AMDHD2 NDFIP1 AP1S1 MARK2 PDIA5 AKIP1 NUBP2 KRTAP5-1 YEATS4 SSBP4 IFITM2 POMGNT2 AURKB MED19 PLCL1 FLI1 BBS1 LRRC32 PIERCE2 SLC4A1AP TRIM27 ACADVL CXCR1 WDR75 UGT8 PKIA GTF2A1 DHRS1 JRK DGAT2 ZNF160 GALT TENT5C FTSJ3 SLC7A9 HLA-A DNAJC9 ACHE CENPH SP1 ANTKMT GFPT1 TEAD3 WWP2 CRYGN ERAL1 TAGLN FDXACB1 RAB5IF PPP6R1 CD163L1 PDE12 JMJD4 USP37 LMF1 PPRC1 EEF1A2 ATP11B NDUFAF7 LTBP3 THBS2 FLRT1 LYZ GSTM1 BRD3 CIITA FAAP24 MRPL2 KNTC1 LGR4 ACVR2B PCIF1 C2 FADS1 PAFAH1B1 MAST3 DDX42 KDM4A RAD51B SCAP INTS8 DNAAF8 TVP23C MTNAP1 LOC124902694 ERGIC2 DR1 P4HA2 FNDC10 AHCYL1 MMS19 FIG4 GOLPH3L HIP1R TESK2 TRIM38 HTRA1 FAM216A TOM1L2 RPS6KL1 H2AJ PELP1 PROCA1 GTF2H2C SKAP2 SACK1A TMEM184B PLEKHG6 YPEL4 NAGLU CTSW FOSB TMCO6 ALG12 MED8 MFAP3 HCN3 XCR1 NMRAL1 AK9 CARD11 CCDC47 TNFAIP8 ULK3 PABPC1L FUT8 EFEMP2 UQCC1 ACAP1 WARS2 VAMP8 JMJD7 DUS2 ANO9 EGFL8 CHD6 POLR2J SCYL1 AGAP1 CSKMT ALG10 RELA AGBL2 APEH EOMES TMBIM1 DHX58 ITGAX KAT5 SLC20A2 FCRLB NRBP2 GID4 H2BC4 ZP3 LDHD RNF207 SLC25A15 FDFT1 ZNF415 INPP5E FBXL22 TUBG2 WDR90 MTRFR HNRNPUL1 ETFB EMILIN2 BTBD10 SNRNP27 CEP85L TIRAP ATP2A1 RAC3 IDH3A AK6 NR1H3 CCS CD14 PAX8 NCLN ARL6IP4 DERL1 NDST2 OIP5 NISCH DNMT3B ZNF391 SMAD5 NDUFAF6 TMEM258 LIMA1 RRAS2 PDHB ARID1A ARHGEF12 NDRG2 ZSWIM4 RPL10A ZC3H3 ELOA C20orf204 CDC42BPB FZD2 HLA-DRA ZNF609 HOXB4 ACTN1 FAM53B ZNF276 CSTA AKAP9 ARPC2 ICA1L CCDC71 LRRC37A APH1B SPG7 METRN NUAK2 CMPK1 FASTKD4 RPA2 BRK1 ITPRIPL1 PRXL2A TMEM120A PLCD4 ZNF335 GON7 EXOC6 ECHDC2 EIF3C SLC44A2 ATP6V0A1 BMPR1A CD9 UGDH HSPE1 PSEN2 IL12RB1 CYC1 DGKD MTA1 ARID2 DEDD SEMA3G ZNF7 XPO4 FCER1G COX6B1 SARAF PRPF6 JOSD1 TAF3 ENDOG ITGAD PIGC TSC22D4 PARVB NF1 LOC400499 ZFP91 COPA MAPKAPK5 CD180 OPRL1 PCCB RIC8B DNAJC17 SRP14 ACSM1 ACAD10 EXD2 PPIL6 NKAPD1 MMRN1 TPCN2 PCYT1A SQSTM1 MACO1 UCKL1 SASS6 DCAF8 SLC2A4 STX1B DPY19L1 RHBDD2 SNRNP200 TEX14 ATG16L1 HLA-DRB1 EVI2B SH3PXD2A LIAS CYP51A1 PIK3CB VASP B3GNT4 EPHA1 ANXA2R COX19 GINS2 ANKRD36C ILDR1 RPS5 ISYNA1 CA11 IFNGR2 ELOVL4 SLC16A3 PMF1 NANP SMG6 DUSP15 PRDX5 ZDHHC12 COL10A1 AKAP10 KLHL27 GPR171 GALK1 MAPK9 JAK2 NOSIP PDF ZBTB38 VPS9D1 EHD4 ECHDC3 CAPNS2 ATG7 GLI1 LSP1 ARID5A TMEM50B RASD1 ADD1 SMPDL3B MAF MMP11 SLC52A1 MRPL23 REPS1 SECTM1 PRSS36 SMARCD1 LAMTOR4 PEX19 TPST1 ITIH2 CXCR5 IL33R FUCA1 MPND RFXANK ALOX15 TIE1 IL18RAP CERS4 ZNF583 CBX7 APRT BCO2 LBHD1 TGDS LRRC25 BLTP2 TBKBP1 ABHD18 GGCX VPS28 FBXO27 ITGAM LARP4 CHP1 PTRHD1 CHCHD2 CAPN5 MRPL51 ZNF354C TBC1D31 SOAT1 EHBP1L1 KIFC2 RPRD2 NT5C SVIL ASAP3 MSLN LRRC56 PMP22 ZBTB11 SELENON SGF29 DMWD COX14 ARLN C10orf88 ACTR1A MSANTD1 ITIH3 SLC2A4RG CLCN3 SULT1A1 NEK4 PDPR GNAS ABRACL H2AC20 RAD50 TNNT3 RPUSD1 SYK PIK3C2A GRINA POLDIP2 MPV17 TAL1 ADAR ZNF835 AHI1 NUP205 ASIC1 HDDC3 MAN2C1 SLC41A3 DBNDD1 MYC GOSR2 MT1X ARHGDIB TGM1 DNLZ AOC1 NASP CFAP119 SUMF2 GPATCH2 VPS13C FASTK ATP13A1 CFAP251 MAFK HIP1 TSNARE1 ZMAT2 MAP3K8 ATPAF2 RPIA FAM234B C15orf62 CLDN12 CADM1 DSTYK MICAL1 UBN1 CCNF PPP1R13B TP53INP1 CNOT1 NDUFA2 PSMC3 ZNF517 SLPI EXOSC6 NXPH4 REEP3 ANKRD31 ATXN2 MRPS7 ENTREP3 WDR6 HOXA10 C1orf54 HAUS6 HHATL AFG2B ZNF667 RCC1 CD52 SLC16A6 PITHD1 PAFAH1B2 CDR2L FBXL15 DOCK5 CCR5 KXD1 TRAK1 GSTM4 TRPT1 HAUS8 GNGT2 RNF145 LHFPL2 ACYP1 TCF19 FKBP2 BCL7C ESR2 CDA BOK TMEM175 SCN4A USE1 MMP24 DAG1 CCDC112 TTC9C PAQR7 MTHFD1 HES4 PLEKHH3 TTK VMA12 COG1 EML4 STK35 NIT2 BAHD1 DEXI WDR25 THBS3 LRRC14 INKA1 SYNE2 MANEAL SIRAL2 WDR73 LARP1B DHRS13 YTHDF2 SLC13A4 TBC1D2B FAM234A GPAT2 NCKAP1L LTO1 NMNAT2 FGD4 NRBP1 UBE2W DDX19B CASP8 ST3GAL3 CA14 CEP63 PDCD6 SGCB PTTG1IP MROH1 BAG5 WNK1 SLC66A2 IPO9 CFAP70 TONSL RRAGA EOGT DARS2 VKORC1 FAM171A2 H2BC11 CYP21A2 ARAP1 ZNF503 MAP2K5 TBC1D13 MRPL43 TSGA10 ZNF362 SLC52A2 CD164 SERPINC1 SPSB1 KRT79 FCGR2B TCN1 CDCA2 SIVA1 B3GAT3 IFNAR1 TMEM45A SPTBN5 DPF2 PSMD9 EED ZNF140 MYO1B MYBPC3 GLT8D1 SLC75A1 TSPAN3 BICRAL LMCD1 GGT7 SLC11A1 RAB29 GALNT10 SPIRE2 VPS4A FCRL1 EIF2AK2 HEATR6 EFCAB13 RBSN GRN HIC1 PSD4 TEF CASP8AP2 MAP7D1 COX16 IFI30 HLA-DQB2 CCNB1 C12orf60 MNMIP1 SNIP1 SH3D19 TCAP BACH2 AGPAT1 MGP SHC1 PSPH CLP1 RPS6KA2 NOP58 RAF1 ACP2 ZKSCAN3 FUT2 MAU2 CRIM1 P2RY13 H4C16 CREB3 GPR84 MRPL55 SKI SHMT2 PIGV GSTM5 STAU2 SBK1 AP3S2 CLK2 ERBB2 ESPN HIPK2 CAPN15 UVSSA FERMT3 ZNF576 PACS2 PKMYT1 PLPP1 FBXO9 SND1 AGER MARCHF9 SLC12A9 CUEDC1 LYNX1 ITGAL KCNH2 GIMAP6 ASAP1 SHTN1 MARS2 SLC35D1 FRAT2 COMMD5 UNC119B LXN SLC27A1 ZNF84 MYADM CERS2 WDR45B SSC5D GLB1 CD84 RASIP1 RWDD2B ADAMTSL2 DIMT1 GINS1 TMEM127 KLHL17 DLG5 SIRT1 EVI2A GATAD2A CENPE SPNS1 NFU1 GAPDH ATG9B FCRL3 NME3 RPL7L1 TOB2 SMPD2 ARHGAP39 HMGCR IMPG2 WARS1 MAST4 CTSF WFIKKN1 GCSAML SNAP29 TP53INP2 KRT18 FBXO44 SMIM19 BUD23 PRKD3 STIMATE ZNF816 TMED7 UBE4B POLK ZER1 CENPW BRSK2 RTN4 EZH1 HIVEP3 SESN1 BTN2A2 SPATC1 INPP5D STX3 TUT7 PSRC1 KAT8 FKBP1B CRIPT SLC33A2 MTX1 ANAPC7 BAK1 MTA2 PTPA RANGAP1 OS9 COL11A2 MED1 GEMIN4 C1orf74 SIN3A NR2F6 LRRC46 CFAP263 DMAC2 RBPMS2 KCNK17 ATAD3A MAP3K11 VCF1 HEATR1 H1-2 CNKSR3 ZNF34 TMED5 NDUFC2 ZFAT UBE2E2 SARM1 LY6G6C ARL3 TACC3 IFITM1 GBA2 GATM REST HPN RNASEH2C ST3GAL6 ADM EML3 TGFB1 KDM4B OSGIN1 CALCRL RFPL2 HFE ENO1 COX5A TSFM TTC34 BOD1 BST2 M6PR SYNGR1 ATP9B ARPIN-AP3S2 VIPR1 ERO1B RPP14 LRP3 FRMD4B IRF5 PFDN1 NUDT1 NFATC4 NCOA7 GALE BECN1 SNX6 FUT1 GNB2 TMEM176A CCR4 C19orf84 AP4E1 CCT6A HROB BSCL2 PCNX3 CCHCR1 LCLAT1 TRIM46 NARS2 GAB2 CNNM2 IPPK NT5DC2 MRPS34 ZNF879 SETDB1 LACTB DDI2 DBF4B CPSF1 CEP295NL TRIM66 TMEM97 DENND6A IGHMBP2 GPX1 IK SCAMP2 ZNF662 RNF14 GIMAP5 RALB ITPKA UBE2Z CHLSN SEC14L1 WDR88 TSPAN4 KIF26A XKR6 MLF1 USP36 PHACTR4 PTPN9 TMEM79 KLC1 HSD17B4 FAM167A GIMAP4 MCRIP2 AAGAB KCTD21 IQGAP1 RAB11FIP3 P2RX4 CENPX SCNN1A SNX32 TOP3A XYLB ZDHHC5 BCL2L1 CARD9 NXN DNAJC16 ZBED11 FGFR1 SRR SLBP PAM16 CPT1B ORMDL2 HRK PEMT PANX1 PTPN13 PDE6H PRR12 EIF2B2 ERGIC3 HEMK2 CBX1 PLEKHM2 TOMM7 SDHA ALKBH5 TIA1 FAHD1 PARP10 PLCL2 DSE TIMM22 LRRFIP2 ELMOD3 MOV10 SKAP1 QTGAL RAD17 DCAKD TDRD12 PCSK7 PHF19 CHMP1A PEAK1 IMP3 ADGRB1 MRPS35 FN3K ARVCF GATB STARD10 CASP9 PPM1M MCL1 PZP SFMBT1 CCNA2 LYG1 CCNL1 ABRAXAS2 ANKDD1B CC2D2A TRAF3IP3 B4GALT1 FMN1 MS4A6A ETV5 BLK UBXN2A MS4A2 RCCD1 COG5 ZNF320 ZNF888 CCDC134 AP3M1 SMC6 CNOT9 CTNND1 AFF3 LPAR2 CTBP1 POR GSDMB SLC12A3 ERI2 ADAT1 LAMC1 PABPC4 CLIP4 TRAM1 SCUBE3 PLS1 CROT SEPTIN2 MAFF BCL2L12 NUDT19 CCR1 TLCD1 PRKRIP1 SELENOO SIGLEC14 BRF1 NOP56 LSS MRPL11 ZMAT3 ATXN7L2 PLEKHA1 TGIF2 TICAM1 DHX36 ARID5B LMNTD2 IRF6 IFT80 TCF25 CRK PER3 PHETA1 GCAT SRSF10 SNF8 SNX17 NUBP1 CCDC9B STAT5B RMC1 SLC9B2 MUC4 FKBP7 KRABD2 ILF3 KLF9 LNX1 WDR24 ITPR3 SEPTIN4 CD81 MAPRE1 JAG2 ICAM5 NUP160 SLC27A5 RABEPK MAP3K3 RPL13A ANK1 PLCB2 GID8 REV1 NOS3 SF3B1 NUCB2 OASL LIPA DDT COPB1 PRRG2 COPRS PRELID1 MC1R GIMAP7 ZNF205 C16orf96 MTX2 SCP2 KL DNAJC4 ZNF26 PTK6 WDCP SPOUT1 CAST MLEC BPTF TTC28 L3MBTL2 TMEM81 GGA3 RAB4B SEMA4B RFT1 PRMT6 SRRM5 EIF6 SPATA32 FAIM SCAMP1 HSPA6 LTB4R TMUB1 MAF1 P4HTM PKD1 KCNG2 CAPZA1 FCHSD2 RABEP2 R3HCC1L HTT TIMM29 MEGF9 ZBTB22 SRA1 SMARCD2 PROSER2 AMIGO1 USP38 CDKN1A CENPP ZNF281 KHK PKN3 ZNF76 RPS11 PYGB DDTL LRCH1 PDE8A USP39 CATSPERT ALMS1 HERC1 LGALS9C CEP68 CTSS NEMP1 KDM3B MT1E EVA1B PPARG PPP1R12A SNU13 NET1 UVRAG LMBR1L HSD17B1 ANO8 SAAL1 BICC1 DCBLD2 LTBP4 CARMIL2 ASF1A PPP1CB H2BC12 METTL1 RSRP1 COMMD7 CCDC124 CALHM6 SNN EHHADH SCUBE2 TCTA MPI ACP1 MEIS1

Column: 41467_2022_35196_MOESM5_ESM.xlsx-SD2-Unnamed_4
Caption: total effects (\documentclass[12pt]{minimal} \usepackage{amsmath} \usepackage{wasysym} \usepackage{amsfonts} \usepackage{amssymb} \usepackage{amsbsy} \usepackage{mathrsfs} \usepackage{upgreek} \setlength{\oddsidemargin}{-69pt} \begin{document}$$|{\hat{\theta }}_{T}| > 0.02$$\end{document}∣θ^T∣>0.0**2)**  Supplementary Data 2
Genes (508): UNC119B DOK7 DHX36 AK9 GTF2E2 PTPA SNCA ZNF575 NDUFA2 SLC35D1 UQCR10 TCEA3 IPPK UBE4B HEXIM2 DAGLA IPO8 SLC29A3 PXK RAD51C TRIM59 SCAMP2 INTS5 LTBP4 NAXD COX6B1 TNPO1 KCNJ11 RRBP1 KIZ SPAG7 RSAD1 HERC4 BICC1 LMAN2 ZNF319 CCDC117 ARID2 GTF2A1 MIF4GD MTHFD1 CAPN5 SULT1A2 TP53INP1 ANK1 SLC60A2 NUBP1 USP36 IRGM IGF2 ZGPAT PSMC5 CEP68 EFEMP2 GNA12 BLOC1S2 GPR84 STMN3 HBZ FPR3 FARP2 PRKAR1B BRD3 SPPL3 TRPS1 ADAT1 GPR180 MAST3 ATP5MC1 PTTG1IP IPO9 BCKDHA DLK1 EIF5A2 NARS2 SMAD5 OCIAD1 KCNK7 AS3MT SLC2A1 PDIA5 MYO9A BLTP3A VPS11 MUS81 PLTP GOSR2 ITPKA ENO1 RERE PDE8A FAM114A2 GCAT ZNF354C DENND3 FZD2 NFU1 NTN5 EVI5 FTSJ3 ZCCHC8 CNKSR3 POLR2J USP40 IL18R1 COQ8A IQGAP1 FAM167A LRRFIP2 SRP14 PROCR MS4A6A CTNNB1 GSDMB CCR3 DCBLD1 STARD10 GNGT2 ARPC3 GID4 PRMT6 GEN1 ZNF664 OPRL1 BCL2L1 FADS2 PSRC1 MBD5 CENPX FN3K LMCD1 TMEM273 PARP10 DAB2 EEF1AKMT2 SGF29 PLEKHA1 PEX14 SRR L3MBTL2 C10orf88 RASGRF2 OBSCN PNKD CCDC126 RALB ITCH TRIP6 ASAP3 HOXC5 EIF3K TSSK6 CCT6A PEBP1 FGD4 PABPC1L MEGF9 WDR55 ARRDC5 ARFGAP3 HLA-DQB1 PRXL2A BTN3A2 KMT5A RBPMS2 SMC6 CD101 TRAK1 SLC13A4 RHD PARK7 MARK2 TAGLN DGAT2 GATM ADM SF3B1 FCER1G TMC4 BMAL1 TMEM97 GSTM2 CASP8 BMP6 DAGLB MS4A4A P2RY13 COPB1 CLEC18A LBH CLIP4 BTBD7 BRF1 RPIA ZNF875 IFNGR2 ZBTB25 DIXDC1 SNRPC SNUPN DDX56 TNFAIP8 ZNG1A HORMAD1 PRDX5 FAM234A ZFP91 DPM3 NIP7 RTN4 PNPO SNRNP27 MRPL43 CXCR5 KHK DIPK1A PMF1 PGAP6 ELP5 PTPN13 SERPINI1 PIERCE2 SMIM19 TMED5 OASL JMY SLC22A5 CD164 NRBF2 MED1 WARS2 SLC2A4RG THBS3 IGHMBP2 FES SYK ZNF503 NPIPA1 CHLSN ATP5MC2 SOAT1 UBA7 TRAM1 ATP6V1E2 PPP1R16A MPV17L2 RSL24D1 SLC5A11 DHODH RPS6KA2 SUN2 MEIS1 SFRP1 EOMES USP38 RASIP1 VPS13C SUFU UBXN2A TMEM263 ALMS1 PLEC IREB2 CEP295NL CDC14A SENP7 MAFK DNM1L DPY19L1 UBQLN4 MSRA UBL7 ITGAL PAX8 DCAKD NUDT2 ABCB4 SEPTIN2 ARID5B SARAF RPS6KL1 TNPO3 HLA-DQA2 SMIM29 LACTB TXNDC15 C12orf60 DDX17 ZBTB38 PIGV PYGB CUEDC2 ZNF34 MAP3K11 TONSL ELL PDHB FAIM SREBF1 GSTM1 SERPING1 BCL7A TUFM TM2D2 UGGT2 WDR75 JMJD4 ABO ST3GAL6 LIPA FHIP1A EXOSC9 PABPC4 RIBC2 N4BP2L2 PARVB ATP11B TRIM27 PFDN1 PAFAH2 PPARG ROCK2 HMGN1 ADK GALNT10 ZNF668 UTP11 GNL3 KCNK17 TRAT1 CNIH4 PLPP1 SBNO1 CCDC134 IQCB1 KRTCAP3 KLHL42 RCCD1 AP3S2 GGT7 EOGT ACTR5 GPR146 ST7L EVI2A DLG5 BEND3 SLC3A1 GINS2 ICA1L NRBP1 PSMC3 ULK3 FGFR2 SP1 CUBN NEGR1 PTPRJ MC1R MYL9 NPM2 HMGCR SUPT3H RFC1 MEF2C AGAP3 AFF4 C12orf43 NEIL2 DCP2 CERS5 PEF1 NDFIP1 TNFRSF21 DSTYK SANBR PDCD6IP ELOA POLG REV1 MPL CBX1 PAFAH1B2 RFPL2 TSPAN3 POR BLK TOP3A PGAP3 GBGT1 SMARCD2 CIB1 QTGAL SLPI SLC35G5 EGF RNASEH2C PPARGC1A SPATA2L SETD9 ANXA11 CCR4 DEXI LTBP3 MED19 CPEB4 ULK4 SLC4A11 EHD4 IQCN COX14 MAFF GALK1 C9orf43 SIRT1 NLRC5 HEATR6 VASP NUCKS1 PPP2R3A LYN TNNT3 KNOP1 ACTN1 AKIP1 ETV5 MOSPD3 IFNAR2 UQCC1 TBKBP1 EIF2B2 BORCS7 PCNX4 DEF6 C1QTNF4 TSHZ3 CMPK1 EVI2B CDK6 LIMA1 PPL PKN3 NUP85 GATAD2A NFATC1 FDFT1 AP3B2 TYMP PHF13 FMN1 CDH1 HIVEP3 IQGAP2 SLC35G2 ENDOG HLA-DRB5 BAK1 WNT7A LNPEP STX4 DGKQ IRF6 FCGR2B NT5C2 FAM177B APOLD1 SSH1 SCAP TNFRSF14 CTBP1 LAMC1 ELOVL4 RRP7A KLF9 AFF3 PPIF ARHGDIB SIGLEC14 NMT1 CTSK PTCH1 ANKDD1B ACVR2B VAMP5 SH3YL1 ZFAT HSD17B13 ASGR2 LYNX1 TGM1 RYBP GRK4 ST3GAL3 PELO PRELID1 MAP3K10 SRA1 VPS53 GNMT ABCB9 SYNE2 CERS4 ARHGAP19 THBS2 MAPK9 ETFB NAT14 ITM2C

Column: 41467_2022_35196_MOESM5_ESM.xlsx-SD2-Unnamed_5
Genes (508): VPS11 PPIF OASL TRAK1 RYBP ACVR2B BTN3A2 CEP68 CHLSN PABPC1L GINS2 BAK1 DAGLA AKIP1 ANK1 RASGRF2 RALB FGFR2 SLC35G5 LMAN2 FPR3 LYNX1 GOSR2 NRBP1 WDR55 SSH1 DHX36 UBQLN4 IFNGR2 CERS5 LIMA1 PDCD6IP RRBP1 SLC13A4 TNPO1 DSTYK P2RY13 ALMS1 NTN5 CUBN BORCS7 CXCR5 MYO9A LBH ZNF575 SUN2 SMC6 GSDMB LYN FN3K NDFIP1 EVI5 C9orf43 PRDX5 C1QTNF4 GATM GPR84 RRP7A LTBP4 ITGAL KCNK7 FAM177B FCGR2B IPO8 BTBD7 HLA-DQA2 PCNX4 TNNT3 H3C6 CIB1 EOMES FGD4 SLC5A11 SLC2A1 UBE4B BICC1 NAT14 AP3S2 PARK7 MTHFD1 RNASEH2C COPB1 SMIM29 L3MBTL2 SLPI SETD9 DUSP14 OBSCN ATP11B ARID2 IQGAP2 BCKDHA ELOA MRPL43 DCBLD1 ARPC3 CBX1 SMAD5 NDUFA2 GGT7 EHD4 MEIS1 ZNF875 FMN1 FADS2 FARP2 FTSJ3 PMF1 MS4A6A PNKD ZFP91 GATAD2A JMY TAGLN SYNE2 MAP3K11 C10orf88 ST3GAL3 SUFU ULK3 TMEM263 BRF1 POLR2J PEX14 ELL RFPL2 ABO SLC35G2 RTN4 EXOSC9 UBL7 EIF3K C12orf43 SNRPC SP1 MAFF PPP2R3A IGHMBP2 SPAG7 STX4 ABCB4 CDH1 TMC4 ASGR2 TMED5 PGAP6 DGKQ FDFT1 IPPK RERE FES GNMT NEGR1 DCAKD SLC3A1 INTS5 THBS2 MAP3K10 MBD5 PARP10 FCER1G TRIM27 CUEDC2 BEND3 TRAM1 NRBF2 BLTP3A TSSK6 PRXL2A ATP5MC2 ENDOG ARHGDIB GNA12 PELO RSL24D1 ZBTB25 PYGB GNL3 SLC29A3 OPRL1 EGF SLC2A4RG IRF6 KNOP1 JMJD4 PTPRJ DENND3 RAD51C ATP5MC1 ST3GAL6 CCDC117 EIF2B2 TMEM273 DPY19L1 PPL EEF1AKMT2 OCIAD1 PKN3 AFF3 LMCD1 ZNF664 ACTN1 DDX56 ELOVL4 NARS2 CD164 ADK ZNF354C ULK4 GALK1 PIGV ZGPAT ZCCHC8 MED1 ARID5B TNPO3 GSTM2 CDK6 SENP7 CCT6A SMARCD2 MIF4GD PLEKHA1 RFC1 TNFAIP8 SRR CLIP4 HBZ MC1R PPP1R16A BRD3 AFF4 DLG5 ARFGAP3 GPR146 PLTP LIPA SLC35D1 STARD10 AP3B2 TBKBP1 DDX17 CPEB4 NUDT2 ETFB ANKDD1B RSAD1 HLA-DRB5 RBPMS2 PTPA KCNK17 BMAL1 MAST3 SRP14 HLA-DQB1 SIGLEC14 PAFAH2 APOLD1 HMGCR ITCH PLEC NIP7 DNM1L FAM114A2 DIXDC1 RCCD1 EOGT SRA1 PEF1 KRTCAP3 SERPINI1 PRMT6 TYMP ZNG1A LTBP3 CNKSR3 KMT5A EVI2B ZBTB38 TRPS1 TRIM59 AGAP3 TSHZ3 IQCN SBNO1 CCDC134 PTPN13 VASP MAPK9 WDR75 NUCKS1 PABPC4 PSMC5 ZNF668 WNT7A DLK1 CDC14A GTF2E2 LNPEP MS4A4A MYL9 HOXC5 IL18R1 KLHL42 GRK4 CERS4 SMIM19 ENO1 BCL2L1 ABCB9 TXNDC15 POR BLOC1S2 VPS13C MED19 SNRNP27 CLEC18A FAM234A SARAF ITM2C ZNF319 PEBP1 IQCB1 ASAP3 PSRC1 SOAT1 GTF2A1 RPS6KL1 PPARG GEN1 UBA7 CAPN5 COQ8A MARK2 HEATR6 CTBP1 UGGT2 IFNAR2 SH3YL1 UTP11 ETV5 NFATC1 BCL7A PARVB SIRT1 DPM3 UBXN2A TGM1 ANXA11 PSMC3 THBS3 GPR180 SERPING1 DAB2 HIVEP3 NUP85 KHK PTCH1 SCAP ATP6V1E2 PDIA5 EIF5A2 IGF2 IPO9 COX14 PRELID1 PDHB GBGT1 KCNJ11 PTTG1IP IREB2 MPL AS3MT SUPT3H CCR4 CTNNB1 ELP5 PLPP1 PDE8A USP38 PRAG1 IQGAP1 RHD PXK DIPK1A ICA1L CTSK NUBP1 HEXIM2 DAGLB ZFAT LACTB NMT1 TCEA3 STMN3 DHODH EFEMP2 CNIH4 SGF29 SPPL3 TMEM97 HSD17B13 HORMAD1 DEF6 GID4 QTGAL SLC4A11 BMP6 DGAT2 VAMP5 RPIA REV1 POLG C12orf60 VPS53 ADAT1 LRRFIP2 ARRDC5 WARS2 MEGF9 IRGM SYK KIZ SCAMP2 PNPO PFDN1 N4BP2L2 FHIP1A SNUPN RIBC2 SLC22A5 NT5C2 NFU1 PPARGC1A BLK AK9 MAFK TRIP6 TOP3A PAFAH1B2 CMPK1 EVI2A SLC60A2 DHRS11 COX6B1 TNFRSF21 ZNF34 SNCA SANBR MEF2C TBCE MPV17L2 TRAT1 ZNF503 RASIP1 TONSL SULT1A2 USP40 UNC119B DCP2 MOSPD3 SFRP1 ADM DEXI HERC4 ROCK2 GNGT2 FAM167A ST7L NAXD NEIL2 PRKAR1B SREBF1 PAX8 CD101 UQCC1 PROCR HMGN1 CCR3 PGAP3 GALNT10 FAIM TM2D2 ACTR5 DOK7 GSTM1 ARHGAP19 ITPKA NPM2 SF3B1 MUS81 UQCR10 CASP8 CCDC126 GCAT LAMC1 MSRA SPATA2L NLRC5 TUFM FZD2 USP36 KLF9 TP53INP1 TSPAN3 RPS6KA2 PHF13 TNFRSF14
